Source: Rummagene, which extracts columns of genes from supplementary tables. Genes are given as human symbols even where the study used another organism, and not in the table's order.

Genes (11): CASP1 CLDN1 CLDN4 GAPDH IL18 IL1B NLRP3 OCLN PTAFR PYCARD TJP1
Column: aair-17-212-s001.xls-aair-17-212-s001-Supplementary_Table_RT-qPCR_primer_sequences_used_in_this_study_indicated_as_5_3

Paper: PMC11982642
